Source: Rummagene, which extracts columns of genes from supplementary tables. Genes are given as human symbols even where the study used another organism, and not in the table's order.

Genes (1820): LARP1, IFI16, RECQL, CAPN2, EHD2, HIBADH, PALS1, TNPO1, TSR1, DIMT1, RPAP3, SEC24C, PARP14, HSPA9, ABCC3, RPS3, PNP, LIG3, LDHB, PPME1, SPART, RBM25, PITHD1, RBBP4, ALG5, ECH1, HTT, AK3, POLB, SMNDC1, PSMD3, CSNK2B, ATP2B1, QDPR, SRC, CYFIP2, SOAT1, XRN2, SORD, CHMP1A, ADAR, ITGA2, FKBP15, GRAMD1A, ATP6V1A, HDLBP, AP2A1, ANP32E, RAB5B, NUFIP2, ARHGEF11, GDI1, CD109, WIPF2, CIAPIN1, EXOC4, PPA1, IARS2, PRAG1, CCT8, SNX1, KARS1, LDAH, LIG1, DDX24, CBR1, GRHPR, SEC22A, ALYREF, FERMT2, RACK1, LAP3, GGH, PTGS2, EEF1D, SF3A3, ZYX, SSR1, SNRPA1, RPTOR, ERP29, PSMD6, HMOX1, CYB5R1, FAS, LARP6, ACTG1, PTGES2, FTSJ3, NAPA, RPS6, ATP5PB, NAE1, FHL1, SNX2, MIF4GD, SNRNP70, RPS8, UBE2K, HBS1L, HUWE1, FLOT1, MRPL28, DNM1L, EMC3, ITGB5, PRDX4, HMGCL, TCOF1, VAT1, CCDC43, GATD3, SMG8, RRBP1, SUPT16H, MLEC, DCXR, AHSA1, INTS7, RUVBL1, BCAT2, HNRNPA1, PRMT3, AKR1A1, CKAP4, BCL10, FAM114A2, TRNT1, ZNF503, PIH1D1, APEX1, GLOD4, HAGH, TNNI2, TGFBI, SLC39A9, DDB1, MRPL24, ECHS1, RASA1, RAB32, PAPSS1, ARPC1B, HARS1, MTDH, EIF4A3, RRP12, GCLC, NDUFS1, TXNL1, ZMPSTE24, EIF4B, PSMC4, UBE2R2, HEXB, FLYWCH1, DHX29, RRM2B, IMPDH1, EPHA2, UCHL1, RAB3A, TMT1B, ALDOC, FUCA1, ELMO2, NUBPL, GALNT2, SERPINB6, BUB3, USP7, PCYOX1, SDHB, TMEM165, TTC28, CUL2, BCAP31, ETFB, DHPS, ILF3, NADK2, ZFAND6, POGLUT1, AKR1B1, MYO9B, CCAR1, MRPL46, FKBP10, RPRD1B, ADSS1, EIF3M, DAP3, RNH1, GNL3, HSPD1, ALDH9A1, TOMM70, VPS26A, PSMA3, ALDH4A1, IFI35, SPTAN1, TMEM33, CINP, RTN3, GET4, SLC12A2, RNF213, NMI, SMARCA2, NAPG, WDR44, ASCC3, HNRNPA2B1, TECR, GSTP1, SSU72, NCBP1, PYM1, HIBCH, ASPH, MESD, GYG1, MMAB, FHOD1, CTSB, ZC3HAV1L, NT5DC1, HNRNPUL1, RPL29, FNTA, COA7, SPG21, MRE11, PSMD8, URI1, FNBP4, RANBP1, EIF2B4, PDS5B, MYO1B, GALK2, CRKL, ABCC1, RPIA, PLIN3, AP1M1, GID8, PUS1, MRPL9, CALR, TNS3, PARN, HMGB3, RPL7, ATP1B1, ATP1B3, CPNE3, TOMM40, CDC42BPB, PPP4R2, NAP1L1, UBAP2, WARS1, PRPF8, MRPL4, FLII, ITIH4, ALDH1A2, BDH2, DDX23, MID1, NAP1L4, SFN, ATP6V1C1, USO1, TMED9, UFD1, DKC1, SMARCC2, SCLY, NAMPT, MTREX, MRPS35, CPPED1, SMARCE1, CTNNB1, IMPA1, TALDO1, LETM1, PSMC6, CYC1, SMS, ACO1, MYO1C, MYO18A, GDAP1, SLC25A35, COPS2, APTX, DCTN4, STAM, GTPBP4, IRF2BPL, MTHFD1L, ERAL1, SNRPB2, COPS4, MTCH2, NUP93, RDH13, CNN3, SLC1A5, PSMD7, CTNNA1, PXN, SMC2, MACF1, ENO2, NSFL1C, TNPO3, LPIN2, MACROD1, SYPL1, NUCLEOLIN, GTF2E2, SLC25A24, CARS1, NSUN2, LRRC59, HSD17B4, PACSIN2, GSTO1, SGPL1, LRPPRC, G6PD, AKAP13, DCK, ILK, STT3B, PARP4, CTPS2, TKFC, ATP6V1D, NPLOC4, HSPB1, KLC1, PRPSAP2, THOC2, ERBIN, FNDC3B, CASK, RABGGTB, MTFR1, TP53I3, NUDT21, HNRNPM, TRMT10C, HSCB, MYH11, AHCY, ACTR3, SRP54, CPNE2, ESYT2, EIF3E, USP47, EIF2B1, GSN, CHMP6, DRG2, RPSA, XRCC5, IMMT, PSAT1, CELF1, RCN1, ERC1, NIBAN1, UMPS, RBM26, DTD1, LRRC47, TCP1, ARFGAP3, PFKP, BPHL, NR3C1, DHRS7, UQCRC1, SDHA, GULP1, MYBBP1A, TPM2, IPO7, SUPT5H, PRPF4, CPSF7, PUDP, BLMH, CAVIN1, G3BP1, PDCD6IP, GOLPH3, HSD17B11, AP2A2, PSPC1, PRDX1, DYNC1LI2, FERMT1, MAPRE1, RPN1, SLC2A1, KPNA2, DCPS, MAP2K1, CYP51A1, CDC42BPA, SUCLG1, TRIM25, DDX42, ARMC10, WDR11, GSTZ1, RNF20, TASP1, LMAN1, RTCB, ANKFY1, EMD, NF1, HADHA, PLIN2, ALDH18A1, BCLAF1, DST, CAPN1, PLS1, RNF114, YARS2, CASP3, ACSF2, GOLGB1, AP3B1, PSMC3, VPS35, BABAM2, PSMA4, DCPH1, DHX36, EML4, HEATR3, IDH1, CLPX, ALDH5A1, THUMPD1, NCKAP1, ZNF281, CNOT10, CTR9, CDV3, EIF4A2, CSTF3, FSIP2, LIMCH1, B4GALT4, CPSF4, AKTIP, ROBO1, ATP5F1C, SRSF7, VPS37A, TCERG1, SCAF4, PICALM, ATIC, YWHAG, FASTKD5, NEMF, SERBP1, KRT8, PTBP1, SLC1A4, ALDH1A1, C9orf78, PLEKHA5, MAT2B, TBL2, CS, MYL6B, ATP5F1B, HK1, CLINT1, VARS1, RCC1, FH, EIF2S1, LNPEP, DSP, ACTB, PALLD, METAP1, STRAP, ATXN2L, GALNT1, ARFGEF1, NOP2, SYNPO, ZDHHC13, ABCF2, SF1, PCBP2, NIPSNAP1, NRP1, TUBB4A, SCRN3, RTF2, EZR, MXRA7, FOCAD, DOCK5, NDUFAF7, HDAC8, LRRD1, NEK7, RWDD1, CAPG, PIK3C3, VAPA, CTSD, CCT7, SRPRB, KRT1, NIPSNAP3A, RPL7A, JUP, PPIE, GART, FTH1, BTAF1, IDH3B, UGDH, PRKAR2A, OSBPL8, THOP1, MED1, SH3GL1, UBFD1, SF3B4, GEMIN2, PCMT1, SLC25A6, FUBP3, RAB3B, NELFB, ALDH1B1, GET3, RTRAF, KRT7, RCC2, SELENOI, STIP1, SMAD3, MAGED2, PCNA, NIBAN2, SRPK1, LAMB1, FKBP4, YTHDF3, NFU1, IRGQ, GOT2, PRKAB2, MICU2, MRPS31, GGCX, PSME4, NAF1, RNPEP, SYNCRIP, STX4, IDH3G, CYP24A1, XRCC4, FSCN1, STEEP1, TES, GFM2, ANXA3, MTOR, USP14, CLPTM1, CAT, HSPA4, MRPL10, DOCK9, VTA1, PYCR2, SCD, TPR, VCL, LYPLAL1, STAT3, ERLIN1, HEXA, EIF3D, EIF3J, CRK, TMX2, NDUFA9, USP9X, COPG2, DHRS3, GLS, FASN, SEL1L, PSMD10, GTF3C3, DRAP1, LONP1, ECPAS, PTCD3, PABPN1, C3, SEC16A, UBE2O, LUC7L2, OVCA2, FAHD1, SAE1, HM13, KRT10, PEPD, DARS1, VDAC2, AP2M1, ADH5, RBBP7, OSGEP, NOP58, CYRIB, MBNL1, ALDOA, XPO1, DDAH2, SULT1A4, GFPT1, IPO5, PSMA1, ACAA2, ZNF638, PSMA6, METTL5, PSAP, ARL6IP4, UBR3, LGALS3, MSRA, HKDC1, PUM1, CLPP, ANXA1, SMARCA1, WASHC5, PDIA6, RPL13, EIF4H, WDR1, ETFA, SLC25A15, COPA, USP10, TMED5, UBA1, PTPRF, EEF1G, CAP1, TIMM44, ISYNA1, SDCBP, IREB2, CTSL, FIP1L1, NQO1, ESD, PITPNA, ZNF622, OGFR, ZC3H15, XPO5, BICC1, ENO3, DDX54, VAPB, MAGT1, PPM1B, TRIO, CSDE1, ZC3HAV1, PRCC, PSMF1, PHGDH, ABRAXAS2, CD2AP, IQGAP2, BCL2L13, PSMD14, SCAMP1, DRG1, UPF2, NADSYN1, CD9, RAN, ARFGAP1, SNAP29, TST, PLPBP, LAMC1, BAG2, STAT1, NRDC, XRCC6, KPNB1, PRKCSH, PSMG1, GOLGA5, SMC4, GPD1L, HNRNPU, PLS3, CRYZ, TWF2, TRIP11, NUDT7, YLPM1, CNDP2, CA12, PAPOLA, CAND1, PLAA, DIS3, CIAO1, GMPS, PNPO, LAMP2, SFPQ, SYAP1, SRRM1, SERPINB1, KIF5B, RAD50, SKIC3, APP, RPL4, SLC25A3, GLG1, BCAS2, STK3, MOB2, EXOSC3, ATAD3A, CPD, PDXK, TSLIG3B, KRT9, GTF2I, SEC62, G3BP2, TCP11L1, TOGARAM1, U2SURP, LASP1, CLCC1, SMAD2, CAST, SEC13, COPS6, SUCLA2, PON2, USP8, MRPL16, HADHB, CBX5, NAA15, GIGYF2, NAA25, HPGD, MCCC1, PUF60, POP1, WASHC3, LMNA, SPR, ISOC1, FBXW12, CTCF, ALDH7A1, MAVS, PYGL, HACD2, NIFK, HSP90AB1, HSD17B10, SLC25A5, GLRX3, RAB5A, GSDME, ADK, HMGB1, API5, RANBP3, LACTB2, ACIN1, CMBL, COPS5, YBX1, YWHAB, TIGAR, HMGB2, AGFG1, CPSF6, NT5C, PKM, LIN7A, ACSL4, HNRNPL, RAB3GAP1, TATDN1, MPI, METTL1, MTCH1, LYPLA1, GRB2, ITSN2, THNSL1, RPS3A, MED24, PARP9, RABGAP1, UBA6, EIF5, MEMO1, HERC4, SUMF2, FBXO36, SLC3A2, DDOST, TUBB, DLAT, ELAVL1, ABR, CDC73, RAB5C, PSMD12, AMPD2, PDAP1, AP1B1, MTERF3, AAGAB, EIF4A1, AHNAK, PDLIM1, EEA1, SART3, UCHL5, CSE1L, EPDR1, HNRNPK, PA2G4, ANP32B, MYO5A, PARP1, TP53RK, POR, SF3B2, IRF2BP2, HSPBP1, EIF3I, FECH, ZFYVE21, PCCB, ARCN1, RAB12, EIF4G2, GAPDH, ABHD10, SLC33A1, SIRAL1, EPS15L1, SLK, CDK5, NUP50, SLC27A2, GHITM, NPM1, BLVRA, PSMC1, CCT2, WDR5, DCAF1, SMC1A, BCKDHB, GRSF1, EPN1, ACAT1, ALDH2, TEX264, MTIF3, PPP4R3A, CNTN1, TPD52L2, GTF2F1, NUP54, EEF1AKMT2, MAPK1IP1L, AIMP2, SF3B1, OFD1, HYOU1, MARCKSL1, SRP68, SUGT1, BZW2, LHPP, NUCKS1, TMOD3, NQO2, MYO1E, LPP, GRPEL1, LYPLA2, LRP1, HDGFL2, RBM12, TOR1AIP2, ANAPC7, IGF2R, OGA, MTR, BSG, SND1, CHID1, DNAJC17, INPP1, SCRIB, TARDBP, PPT1, CHTOP, PRKDC, PREP, HSPA8, KTN1, DNAJC8, EIF2B2, CPOX, NRCAM, HCFC1, TMPO, EPS15, RAB21, RIC8A, PRRC2C, OPA1, ACADVL, PGP, SLC7A5, WBP2, MSI2, GEMIN5, STOM, KRT18, PECR, RHOT1, STXBP2, UTRN, TMED7, MSN, BROX, ATP1A1, EIF2A, UCHL3, PARP12, SEC31A, AIP, CSNK2A2, HSPA5, ATP5F1A, CLIP1, CALU, PAFAH1B1, SEC23IP, ACO2, COPB2, AGPS, RPL3, DDX17, AP1G1, HSD17B12, EIF3G, LDHA, CHMP5, EPRS1, MYOF, DYNC1H1, NDUFS3, DECR1, UROS, GDPD1, IPO9, FLNA, TSPYL5, RPL10, TXNDC5, PSMB1, INTS4, PSPH, RUVBL2, ERI1, OTUB1, HNRNPH2, SAMHD1, PDE4D, LARP4B, RTN4, TGOLN2, HDGFL3, CDH6, TSLIG3A, PRMT5, ABHD14B, RANBP6, FCHO2, SUGP1, NAGA, HNRNPD, CSRP1, NACA, HGS, UBXN7, YARS1, KATNAL2, SRPK2, UBR4, FKBP3, TIMM50, RPRD2, EHBP1, NUP62, RRM1, KYNU, CLTB, PSMD13, SPATA20, RPN2, SCAMP3, EFTUD2, PSMA7, FEN1, EPB41L2, AFG3L2, RAB41, TSEN34, NUP153, KHSRP, FASTKD4, PSMD1, NUCB1, TARS1, TPM4, RAP1GDS1, SDSL, SLC30A1, GDI2, ITSN1, SLC25A4, CNOT1, STX5, NTMT1, ARSA, TCEA1, ARMC1, ZW10, COPS7B, ARPC2, OLA1, PDLIM5, IPO4, ZFYVE16, SRSF2, TRAP1, PDCD10, NOSIP, ENO1, ITGAV, SETD7, SBNO1, CHCHD6, RBM47, PRRC2A, SET, VPS35L, RARS1, FN3KRP, POLD1, ME1, ASH2L, PGD, ANP32A, CAPZB, PIGS, NANS, LMAN2, NPEPPS, PLOD2, FARSB, PGAM1, UGGT1, ATXN10, VBP1, VTI1B, DENND4C, GUSB, TFG, MCAT, CCT6A, TIMMDC1, CNOT12, MBD3, TUBA1C, POLR2A, ZC3H18, DERA, NSF, MRPS7, GPC1, CSTF2, HNRNPH1, PMF1, TMX3, PFAS, DHCR7, CADM1, ACLY, PKN2, LMCD1, XPOT, TPP2, B4GALT1, MED8, DEK, ACTR2, NARS1, PGM2, CDK1, USP39, GOT1, CDKN2AIP, RAB34, HARS2, CUL4B, COQ9, LANCL2, OXSR1, DNAH3, PLCG1, EIF4G1, LARP7, DPYSL2, MATR3, HEATR6, YWHAZ, UBA2, PRRC1, YBX3, FASTKD2, IGF2BP1, SLC25A11, PSIP1, ANXA5, CARHSP1, FAM114A1, SEPHS1, COPB1, ZFR, AIFM1, MRPL44, CDH2, DAZAP1, IST1, SBDS, TJP1, CAMK2D, NDUFA10, USP15, NDUFV1, PDIA3, RAB3GAP2, ROCK2, ANXA11, LRRC57, UACA, MYG1, DDX21, PRMT1, RO60, EPHX1, PAIP1, NMT1, PTGR1, EIF4E2, SHTN1, DPM1, AARS1, TTC19, SERPINH1, TSFM, PLEKHA2, ACBD3, EIF4E, MRPL45, ACTN1, IDH2, SRM, YWHAE, PARK7, VLDLR, DNAJC11, NDRG3, GOLGA3, PARVA, KRT2, H1-0, BPNT1, ENOPH1, PGK1, SNW1, UBA3, VCP, SPAG7, SULT2B1, FTO, FAM91A1, MLPH, RAB8A, LUC7L, PTBP3, BOD1L1, TFRC, AUP1, CPS1, MCU, CAV1, TBCB, GOLPH3L, TNIP1, CHMP4A, QSOX2, APIP, TRMT61A, SNX5, ALDH8A1, RFC5, CDC37, GID4, HSPH1, DNAJC5, ERMP1, P4HB, UGP2, MSH3, PCMTD1, RNF214, BTF3, ATXN3, ALCAM, FKBP5, PFKM, PSME1, SLC38A2, CD99L2, SCYL1, NAGK, BAG3, ACTR1A, ACADSB, EIF3K, EPS8L2, HSP90AA1, FAM3C, MSH6, PPFIA1, RPL9, TOP1, PFN1, GBF1, HP1BP3, TPD52L1, ARFRP1, PIR, IDI1, MRPL39, AIMP1, ATG3, AK2, EIF3B, RPL15, HUS1, SNAP23, PIGT, PPP2CB, TMED4, MYH10, NIT2, SHMT1, AKR1C2, GCLM, THYN1, FMNL1, BZW1, AKAP12, KYAT3, TACC1, SCP2, OGT, SEC22B, APEH, NNMT, HNRNPAB, PITRM1, OSTF1, PNPT1, TRMT6, GCN1, HDGF, CASP6, AGL, VDAC3, MRPS18B, ARHGAP1, DLD, VPS37B, MRPS27, CLTC, SKIC8, ABCE1, GSK3B, SYNE2, LRRFIP1, CCDC25, DIAPH2, CFAP298, NAA40, DGUOK, RSL1D1, DIDO1, SNX7, PPP6R3, PHKA1, RAB14, PYCR1, CCAR2, MYH14, TPI1, KIF13B, EIF2S2, CPT1A, CLGN, ZFHX3, SLC25A21, UBAP2L, PHB1, PABPC4, PSMA5, HDDC2, PSME2, FLNB, SRRT, NUB1, NASP, RPL6, DBT, CAPZA1, IARS1, GSR, CHD4, DNM2, RABL3, DDX1, CHMP4B, PRPF31, USP24, CYB5B, SLC25A13, PSMB7, ATL3, AKAP1, PTPN11, VASP, MRGBP, RNASEH2B, EGFR, SCCPDH, MLH3, VPS13C, DNAJB1, SNRPA, AHNAK2, N4BP1, NUP133, NPEPL1, MRPS30, ANXA6, ELAC2, STAT5B, DCUN1D1, DDB2, CTNNA3, NOPCHAP1, COPS3, CTTN, SCYL2, TXNRD1, LSM14B, EMC1, PPP2R1A, POP4, PSMD11, TBC1D2, GSS, ECHDC1, CLIP2, THRAP3, PGM2L1, CLIC4, MT1H, ACOT7, HSPA4L, EXOSC2, SH3KBP1, U2AF2, GMPPA, IDE, ATP13A1, CAD, L2HGDH, HPRT1, DCD, ITM2B, GLB1, CALD1, PUS7, DNAJA1, PLCXD3, TTC1, ERLIN2, ARL4C, ACOX1, TESC, INPP4B, NUDT5, HSP90B1, PSMC5, C1QBP, ACP2, ALDH3A1, EEF1B2, PMPCA, ANXA10, EIF3A, GPALPP1, GGPS1, EIF2AK2, MTHFD1, TRIM28, RFC4, ENDOG, MGME1, RPS6KA3, RMDN1, RNMT, PDCL3, NAXE, SPAG9, CKAP5, DYNC1LI1, FAM120A, DDX46, MGLL, TMUB2, ACBD6, DNAJA2, TUBA4A, PRDX6, TGM2, ALB, AP3D1, DLST, BUD23, EPB41L1, SEC63, L1TD1, ZC3H4, XPO7, C19orf33, ADSS2, FAM168A, PITPNB, JPT1, SLC25A1, SMARCD2, PSMD5, AKR1B10, PCF11, PRDX3, SF3A1, ACAT2, MARCKS, CFL1, SQOR, PPA2, YWHAH, SRSF9, ACOT9, CHORDC1, TARS3, DOCK1, GPI, NRP2, EHD1, SNX17, HS1BP3, COPE, RNASEH2A, SETD3, ITGA3, CDC5L, ITGA6, CCT4, ABCF1, SGTB, LMAN2L, SNRNP200, PTPN1, HSPA14, FDXR, RPL18, PDHB, TSG101, RDH11, HNRNPDL, LARS1, SSB, NXN, CHMP2B, PGM1, PYGB, MRPL1, MDH2, CAPZA2, IQGAP1, CNPY3, PBDC1, HCCS, EIF5B, TKT, BCCIP, SKIC2, SMPD4, SGTA, PAICS, CFDP1, RAB27B, SMCHD1, CAPN5, SPTBN1, CHD3, PAPSS2, DNAJC9, ITGB1, ABCC2, TMX1, EPS8, SCFD1, SMC3, BASP1, HADH, RTF1, ILF2, PSMC2, TIMM29, LXN, MYO5B, REXO2, CLIC1, DENR, ETF1, DNAJB11, UBLCP1, DHX8, RPL14, MAP4, PEX1, HNRNPA0, CLMN, PHAX, UBR5, RSU1, PRR12, RAB23, COL6A5, PSMD9, RBKS, FLOT2, SNX9, NGDN, CD44, SRSF1, SARNP, GSTK1, RAB3D, SRSF5, OAT, CUL3, PSMB4, TRRAP, MRRF, KPNA1, CZIB, GOSR2, MCM3, CCNK, STOML2, RAB27A, PPP1R12A, EEF1A2, DCTN2, HECTD1, MAP1B, MYH2, NLN, ATP2B4, COPG1, MOV10, CNP, PABPC1, MTHFS, TUFM, PRPF6, WDFY1, RDX, MT-ND1, CHCHD3, CANX, EXOC7, FHL2, UBXN4, PGRMC1, VDAC1, ARHGDIA, CUL5, GRPEL2, MIPEP, SYNRG, NNT, KHDRBS1, NUP205, CCT3, PLXNB2, ARHGAP5, TOLLIP, PDIA4, CRIP2, GFUS, OGDH, HTATIP2, PSMA2, KRT84, CALB2, PPP1R10, HSDL2, MAT2A, RPL5, PLEC, MAPK8, THTPA, RAB4A, SDF4, CTPS1, MDH1, GNPDA1, CAPRIN1, DCUN1D5, MIA3, INPPL1, DHX9, ELP1, ATP2A2, SSRP1, TRMT1L, AK4, NUP214, ALDH6A1, MAP2K4, SRP72, ATP6V1H, RPL10A, SYNGR2, BRCA2, MTA1, FUBP1, CNOT3, HMOX2, VPS28, ZMYND8, MRPL15, NAA16, CACYBP, STAU1, GOLGA4, EEF2, MNAT1, SLC7A2, MRPL3, KRTCAP2, SFXN1, TOR1AIP1, DNAJC10, HAAO, PTPN6, AP2B1, PHB2, MYO6, ATP5PO, GFM1, MYH9, DFFA, MAP2K6, DYNC1I2, SSH3, DNAJC7, YTHDF1, AKR1C3, TIPRL, SNAPC1, CTNND1, MAPK1, HSPA2, DIAPH1, TOMM34, RPS2, EIF2D, GOSR1, NUDC, MVP, AGK, NDUFV2, ARFIP1, GANAB, NBN, PSME3, PGK2, MTX2, ESYT1, DCDC2, TRIM33, FUCA2, PLA2G4A, PRPF40A, DDX6, TLN1, ANXA4, MBOAT7, ALDH3A2, STX6, RPS16, CNN2, PMM2, KPNA4, COMT, PPP2R2A, USP3, IAH1, PPM1G, PHAF1, NSMCE3, IMPDH2, PSMD2, TWF1, THADA, ACTN4, LTA4H, SMARCC1, PPP6C, RPA1, HAT1, HNRNPF, LARP4, KDM3B, WNK1, PDPR, SUCLG2, GALC, PDXDC1, PEX11B, SCO1, ABCD3, ELOVL5, CCT5, TPM1, UQCRC2, XIAP, DNAJA3, CBR4, YWHAQ, CYFIP1, ACACA, RIPK1, PTK2, H1-10
Column: mmc2.xlsx-Table1_log2-Unnamed_16

Genes (1751): DCDC2, CNOT10, ANXA5, CAP1, NAMPT, LRRC59, ACO2, MRRF, NMI, UGGT1, WASHC5, MTDH, PSMA1, ATP5F1C, MAGED2, TUFM, MPI, CHMP2B, HSPA2, CSTF3, AIFM1, MRGBP, MLPH, YARS2, TRMT10C, LRRC47, BCCIP, MYH9, POP1, RPL14, MSRA, MAP4, RSU1, NDUFA10, PDXDC1, AP1M1, MRPL39, SLC38A2, SNRNP200, CNOT3, SLC25A13, EHBP1, GOLGA4, PGP, PIK3C3, NF1, CTSB, PSMD2, GALNT2, EIF2A, RPS6KA3, EIF4H, SNAP29, NAA40, FAS, VPS13C, EXOSC3, GANAB, STAT3, KDM3B, HADHA, GNL3, PDXK, PDLIM5, DCTN4, TP53I3, MTIF3, FLYWCH1, XPO7, RPL9, UGP2, ACBD6, RCC1, USP8, WDR44, XIAP, HNRNPF, PDS5B, EIF3G, MRPS31, PMF1, WARS1, HSP90B1, ARL6IP4, SRSF2, PLS3, LUC7L, TOMM40, LDHB, PDCL3, HEXB, ATP5F1B, SEC13, PDIA6, UBA1, EEF1B2, LPIN2, NRCAM, FUBP3, VAT1, ACSF2, ARFGEF1, SMARCC2, SEC16A, AIMP2, DCUN1D1, SPART, CNOT12, ENO3, TXNRD1, NUP153, CDH2, ABCE1, LTA4H, VTI1B, DHX36, PPA1, SPTAN1, CHCHD6, ABHD10, MTHFD1, CAND1, CCT8, DPM1, COPG1, G6PD, GOLGA5, TPP2, ALDH1A1, TWF1, PARP4, DST, FEN1, BRCA2, ATP1B3, ALDH18A1, ITIH4, NARS1, EPB41L1, RARS1, DNAJC10, EIF4A1, BAG2, PGAM1, FDXR, SRRM1, GEMIN2, RAB5B, NDUFV1, RPIA, ALDH1A2, MBOAT7, DIDO1, VPS37B, GSR, GMPPA, SHTN1, COPS5, ATP6V1C1, ITGAV, STAM, TPR, BAG3, TIMM50, HTATIP2, FHOD1, HEXA, ZNF503, AARS1, SAMHD1, VAPB, EIF3B, THRAP3, NSMCE3, PSPC1, UCHL1, SCFD1, TMED4, PITPNB, RNF213, CHMP4B, LYPLAL1, LRRFIP1, CALU, ARHGAP5, CARS1, MYH2, BABAM2, CZIB, SNX1, IPO5, OTUB1, PFKM, LHPP, ADSS2, TTC1, THTPA, N4BP1, AKR1C2, ILK, IPO4, PEX1, CCDC43, WIPF2, FUCA2, MRPL4, RRM1, PCMT1, RAB3D, EPS15, STEEP1, SERBP1, MIA3, PAPOLA, ABHD14B, SKIC3, NPEPPS, MT1H, FKBP3, ATP2B4, BUD23, PICALM, CTPS2, STOML2, KIF13B, ELMO2, CLTC, MAGT1, GDPD1, PNP, TOMM70, PSMC4, UBA3, LXN, OVCA2, CYB5B, CTTN, IMPDH1, DPYSL2, SLC25A11, GFM1, HADHB, RAB12, SQOR, DLD, GTF2F1, ENDOG, TRIM25, SUGT1, PSMA2, LAMB1, ARPC1B, NNT, PHAX, RPL5, KRTCAP2, ME1, FUBP1, GOSR1, DOCK1, DOCK9, ARSA, SLC39A9, TSFM, SNRNP70, HNRNPDL, CPS1, OSBPL8, ARMC1, ARPC2, EIF5, TGOLN2, CRKL, ASPH, MAPK1IP1L, SUPT16H, CFDP1, RBM12, ARFRP1, PPP6C, EXOC7, ALDH2, MRPL16, SRC, DYNC1I2, GFPT1, CTNNA3, RECQL, SEPHS1, SRM, APP, MAP2K1, RFC5, MYO5B, RNF20, SDHA, ERMP1, EPS15L1, PCMTD1, TSG101, ANXA1, HBS1L, LARP1, GBF1, RFC4, PARP12, GLG1, KPNB1, PUS7, CARHSP1, NPM1, BCAP31, CCAR2, PTGS2, SEC24C, PARVA, ALCAM, NUCLEOLIN, SBDS, APTX, GYG1, AIP, PSMB7, SMAD2, PSMG1, IDH2, CAPZB, RHOT1, MRPS35, PRMT1, KPNA1, DDX46, SRSF5, ANXA11, MRPL9, DENND4C, HNRNPA2B1, SRP68, SMNDC1, RPTOR, DDB1, TKT, RUVBL1, ALG5, USP3, AKR1B1, PLAA, GGCX, UBR3, MYH10, GSS, SH3GL1, EMD, HADH, CDKN2AIP, RIPK1, NR3C1, UROS, BPNT1, PTPN6, AGFG1, CCAR1, TCERG1, TESC, DDX23, RDH13, MCAT, CD44, POR, PPP2R2A, ADK, ETF1, TKFC, GOSR2, RAB27B, HMOX2, CADM1, FLOT2, PCBP2, PCF11, DDX42, APEH, COA7, SYNGR2, VPS37A, PSMA6, CNDP2, SETD3, KLC1, PDPR, FAM114A2, PUDP, CALR, JPT1, HAT1, TNPO3, RAB3B, SCRN3, TARS3, DNAJC9, ALDH7A1, DCTN2, EIF2S1, EZR, SSB, EIF4G2, ATP13A1, AMPD2, SUGP1, BCL2L13, WDR1, SORD, PPM1B, TRIM28, GTPBP4, HMGCL, XRCC4, RCC2, SLC25A24, ERP29, CCT4, OGA, ZMPSTE24, NUP54, TRIO, IARS1, ACOT7, ASCC3, ROCK2, CLPX, SBNO1, MGME1, TATDN1, DCPH1, AP3D1, PSMC1, SYNPO, PYCR1, FMNL1, U2AF2, VDAC3, SERPINB1, ANXA4, PRKAR2A, AGPS, PDLIM1, LRP1, TST, MRPS30, PUM1, ENO1, FASTKD4, CSRP1, GDI1, DDX6, FAHD1, SART3, GCN1, PSMA4, SMAD3, GSTK1, VPS35, IAH1, PFAS, RAB3GAP1, MTHFD1L, VPS26A, UQCRC2, CAST, BLVRA, ANXA6, INTS4, GRPEL2, EIF2AK2, GULP1, HSPA14, DTD1, LIMCH1, ACAT1, USP10, CPSF4, TP53RK, ATIC, NOP2, HMGB2, PBDC1, IDH1, PSMF1, LARS1, MYO9B, PARP1, EIF2S2, CNTN1, RIC8A, RPL3, ARMC10, TJP1, PLA2G4A, KYAT3, PSMD1, STK3, PPP1R12A, EXOC4, CTNNB1, TALDO1, ACOX1, MBNL1, GDAP1, PRDX1, ERC1, SYNRG, PLCG1, CNPY3, TOP1, CLPTM1, MCCC1, PLEKHA2, CUL2, ATP1A1, DDX17, CAPRIN1, IQGAP1, GALC, PUS1, THADA, ATXN10, HMOX1, IRF2BP2, ARHGAP1, CELF1, LDAH, DCXR, MYL6B, CSNK2B, GEMIN5, GAPDH, NXN, TMT1B, PPME1, PSMA5, SLC3A2, PTPN11, ERAL1, HEATR3, SLC7A2, SLK, APIP, HDGFL3, EEF2, DRG2, PCYOX1, ABRAXAS2, CCDC25, PLIN2, ATP5F1A, LARP4B, ETFB, NIFK, PPP6R3, FLNB, BLMH, PLOD2, STRAP, UFD1, TIMMDC1, MYO6, ELAVL1, RPL7A, SMCHD1, RDX, CHMP1A, CNN3, SNX5, CDC37, IST1, RPRD2, HECTD1, CLPP, CLMN, NDUFAF7, RO60, MAPK8, ACTB, ANP32B, BROX, CYFIP2, LONP1, FAM120A, KRT7, LGALS3, UGDH, GSK3B, HSPA4, HMGB3, UMPS, MSH6, SKIC8, ZC3H4, RNPEP, LIN7A, PRRC1, PRPF31, CDC73, EIF4A3, ABCC3, FTH1, SLC25A3, DHX8, PSMD3, PRAG1, TECR, DDAH2, ATP6V1D, KRT9, ZC3H15, HGS, SGTB, PSMC2, RTF2, PGM1, MDH2, PSMC3, OGT, PGK1, TLN1, GALK2, RMDN1, THOC2, PPFIA1, EIF2B4, FASTKD5, NRP1, NADSYN1, UBR4, KPNA4, TGM2, RCN1, MID1, EIF3M, GFM2, LPP, HAGH, IDH3G, HSPA9, FERMT2, HSPA5, CIAO1, CRYZ, VCP, CHTOP, MAP1B, TACC1, U2SURP, ACACA, CSE1L, DNM1L, CMBL, PRMT3, SKIC2, RPL4, GGPS1, STX4, CCT2, SRPK1, METAP1, PAPSS1, CHCHD3, SLC25A6, LARP7, SLC25A4, DNAJA3, TPM4, ELAC2, TRAP1, SPR, EIF3I, CAPZA2, HSPH1, SCP2, PIH1D1, CUL5, PSME3, SNRPB2, RAB41, SLC30A1, TRMT6, SHMT1, USO1, UACA, MARCKS, LRRC57, CPSF7, C19orf33, NUP214, NUCKS1, AGL, TMEM33, IARS2, ARCN1, DHCR7, EIF5B, DOCK5, RPS2, SPTBN1, GTF2E2, METTL5, DYNC1LI1, SLC12A2, NSUN2, COQ9, RPL13, GRHPR, MOV10, DIS3, PA2G4, C1QBP, HDAC8, ALDH3A2, ABCC1, ACAT2, CYC1, VDAC1, PRPSAP2, PSMD7, CBR4, AP1G1, MRPL46, NTMT1, YARS1, NUDT7, RPA1, PLIN3, DSP, CACYBP, TIPRL, C3, TUBA4A, RDH11, G3BP2, PITPNA, CAT, OAT, PTBP3, NCBP1, ANKFY1, SYAP1, BDH2, DCAF1, STAT1, PPP1R10, POGLUT1, SMC1A, KTN1, NIT2, NDUFA9, ZC3H18, TIMM44, NIBAN2, SCAMP1, MACF1, SMC3, IDE, DNAJC11, SDCBP, POLD1, ALDH1B1, MYOF, EPN1, RBBP4, FHL2, GOLPH3, WDR11, TBC1D2, CYP51A1, PAICS, GCLM, CYP24A1, TMEM165, CD109, CUL4B, MGLL, RNF214, ZC3HAV1, PDIA3, CYFIP1, ANAPC7, MCM3, AKR1A1, ATP2A2, PSME2, PPP4R3A, QDPR, HS1BP3, PFN1, TUBA1C, AP1B1, SMARCA2, NAXE, NAPA, PABPC1, SRSF7, ACTR3, PRR12, LIG1, ECPAS, HSPD1, FHL1, SLC33A1, ERLIN1, SRSF9, VCL, HMGB1, ERI1, FARSB, ALDOA, SUCLA2, AFG3L2, PGRMC1, HSPA8, DYNC1H1, ADH5, PPP4R2, PECR, ACLY, H1-10, NAA25, MEMO1, CPPED1, DAP3, TMED9, INPPL1, SLC25A1, HNRNPL, ZFYVE16, GCLC, CHMP6, SUCLG2, RPL15, CHD3, CPSF6, THYN1, SF3B2, TES, TRIP11, TFRC, PSMD12, MNAT1, SYPL1, YWHAE, CAMK2D, ATP6V1H, DLST, DFFA, TSLIG3A, VARS1, HDGFL2, USP24, CPT1A, RPL10A, FAM114A1, RASA1, PGD, FOCAD, KHSRP, SRPRB, IMPA1, PTK2, TMPO, ECH1, BCAS2, EPB41L2, CLIP1, RPS6, MSN, PLS1, ARFGAP1, MYH11, TMX3, EEF1D, EPS8, C9orf78, PITRM1, CTNND1, NACA, ENO2, BASP1, RPRD1B, MRPS27, YWHAZ, TASP1, NLN, PGM2, SFN, OGFR, TPI1, CTPS1, CLIP2, SF3A1, CAD, SAE1, MACROD1, OPA1, ACTN4, ESD, SPAG9, ATP1B1, GRPEL1, IPO7, GDI2, SRRT, MYG1, CTNNA1, PSME1, SH3KBP1, GLRX3, XPO5, COPG2, EMC1, DNAJC5, NAPG, SLC25A5, MTFR1, UBAP2, MRE11, MAT2B, MTREX, RNF114, RBM26, MT-ND1, MAPK1, KHDRBS1, YBX1, AP3B1, PLEC, HSP90AA1, SMC4, ESYT1, HM13, NRP2, ZFHX3, RANBP1, VDAC2, RAB3GAP2, RPL29, PIGT, AKR1C3, AKAP13, SRSF1, TIMM29, LAMP2, POLB, TCEA1, RPS16, EIF2B1, COPA, MOB2, DKC1, COMT, VASP, MYO1E, DNAJA2, PPIE, ACBD3, PSMD14, HSP90AB1, PMM2, PSIP1, GSTO1, RABGGTB, EIF3A, PAIP1, SCAF4, IDI1, TGFBI, COL6A5, LIG3, HARS2, HNRNPD, TWF2, NUCB1, LRPPRC, ALDH9A1, RRP12, POLR2A, ACIN1, TBL2, TOR1AIP2, RNASEH2B, HPGD, NGDN, TMUB2, GID8, GPD1L, ACADVL, COPE, VTA1, PLEKHA5, DDX21, TUBB, AAGAB, WNK1, HSD17B12, RPSA, GET3, MTX2, NIBAN1, ALB, MSI2, HYOU1, UBR5, SCAMP3, PSAT1, CYB5R1, PDAP1, ENOPH1, CPD, SMARCA1, AK4, MSH3, HIBCH, PSAP, PARP14, CASP6, ARFIP1, SGTA, SRP72, SET, CTCF, NSF, SMG8, EPS8L2, REXO2, EEF1AKMT2, PYCR2, ATXN3, SSH3, RAB23, IMMT, AIMP1, PARK7, UBE2R2, HSPB1, RAB21, PAPSS2, NIPSNAP1, ITGB5, CAPN5, G3BP1, NT5C, EML4, FNDC3B, MCU, ITSN1, TRRAP, TPM2, FTO, CSNK2A2, GART, NAGK, VPS35L, LUC7L2, RPN2, OGDH, RABL3, PSMD10, FERMT1, AHNAK, URI1, LMAN2L, PITHD1, TUBB4A, ADAR, CIAPIN1, HP1BP3, NELFB, CTSD, CYRIB, ZFYVE21, VBP1, KATNAL2, CRIP2, ARFGAP3, TMED7, ISOC1, LAP3, PDCD10, NEK7, SF3A3, HARS1, NEMF, MYBBP1A, CD99L2, NAE1, HPRT1, PIR, SGPL1, BTF3, RUVBL2, PPP2R1A, UQCRC1, SCYL1, COPB2, YWHAG, EFTUD2, NSFL1C, ATL3, LNPEP, AHSA1, YTHDF1, ITM2B, COPS3, USP9X, RANBP3, CSDE1, BSG, CA12, DRAP1, ACOT9, ARL4C, HNRNPM, DCD, ACTR2, PRDX6, TSR1, SMPD4, XRCC6, TMX1, ANXA10, MATR3, PDHB, NCKAP1, ACADSB, SCCPDH, PRMT5, RAN, FAM168A, KRT10, STAT5B, NUP133, DHPS, IREB2, MAPRE1, AUP1, XRN2, RABGAP1, UBE2O, CHMP4A, ELOVL5, TRNT1, PTGES2, DNM2, SF3B4, NPLOC4, MAT2A, RBM25, RNH1, RAB5C, HCFC1, IGF2BP1, PPM1G, PRPF40A, PRRC2C, CCT3, OXSR1, CDV3, CRK, SND1, CKAP5, HNRNPH2, BCKDHB, YBX3, PKM, GOT1, PIGS, GPI, EIF4E2, RBBP7, NUP62, CALB2, GOLGB1, SCD, CHORDC1, AP2A2, HIBADH, LARP6, SYNCRIP, ELP1, PHB1, CTSL, ABCD3, AGK, PREP, SDSL, RAB34, PAFAH1B1, SMC2, ZFR, RAB32, NIPSNAP3A, MTCH2, SRP54, EIF2B2, PACSIN2, RPL6, PARN, CUL3, NUP93, TOMM34, SULT2B1, PMPCA, EEF1A2, DLAT, SNX2, THNSL1, FLOT1, CHMP5, P4HB, FKBP10, UBXN4, DERA, NMT1, HDLBP, CAPN1, BZW1, PSMD6, DGUOK, NPEPL1, DDX1, ATP5PB, PSMC5, PTPRF, UBE2K, CCT7, ALDH5A1, PCNA, PLXNB2, DNAJA1, OSTF1, STIP1, PSMB1, SLC1A4, ANXA3, ANP32A, NDRG3, HNRNPA0, DECR1, ITGA3, CKAP4, FAM91A1, MRPL3, GET4, GSDME, TRMT1L, APEX1, HERC4, DNAJC8, SERPINB6, PRDX3, LMNA, EIF2D, CAPG, PRKDC, GALNT1, EIF3E, HSD17B4, GSN, CFL1, SEC31A, METTL1, FNBP4, GTF3C3, SERPINH1, ACTG1, CDH6, PON2, ABCC2, PRRC2A, ALDH6A1, NOPCHAP1, ABCF2, MAP2K4, NOSIP, FN3KRP, GUSB, MRPL44, MLH3, STXBP2, WBP2, GLS, NFU1, STT3B, MYO1C, PSMA3, SLC27A2, GIGYF2, RAB14, PNPT1, NUDT21, STOM, IFI35, PTPN1, EMC3, ZC3HAV1L, LASP1, EIF4B, PSMC6, AKAP1, NUBPL, VPS28, SF3B1, YWHAH, CANX, HSPA4L, FKBP4, BICC1, TXNDC5, SMARCE1, FIP1L1, ISYNA1, HDGF, POP4, DIMT1, DNAJB11, CD9, PRKCSH, RSL1D1, UCHL5, ZNF638, RPL10, EIF3J, RAP1GDS1, YTHDF3, PTBP1, SSRP1, ATP5PO, CLINT1, SEC63, BCLAF1, SEL1L, PSMD9, FBXO36, SULT1A4, MTR, CBR1, BCAT2, CLIC1, PHKA1, SF1, ATAD3A, SNW1, NUP50, GTF2I, ANP32E, RAB8A, NUFIP2, CFAP298, PLCXD3, AHNAK2, ZDHHC13, NANS, HNRNPA1, SCO1, TSLIG3B, RAB4A, B4GALT4, PYGB, PUF60, DDX54, MTCH1, MRPL15, CLGN, GOLGA3, LDHA, UBA6, XRCC5, FSCN1, NUDT5, TMOD3, ACTR1A, ZYX, XPOT, PRPF6, HACD2, CHD4, ALDH3A1, NAP1L1, MYH14, CHID1, IRF2BPL, TPD52L2, DYNC1LI2, MIF4GD, ROBO1, CAPN2, SEC23IP, ILF2, EIF4A2, EPHA2, CASK, RAB5A, GLB1, PSMD8, ABCF1, EIF4E, BCL10, TEX264, CPNE2, FNTA, ALYREF, TRMT61A, PDCD6IP, MED8, NQO2, SLC25A35, BZW2, MDH1, CNN2, ITGB1, RPS3A, IFI16, KRT84, RTRAF, DBT, RTN4, DCK, UBAP2L, LYPLA1, KRT2, MBD3, DHX9, SSU72, PHB2, UPF2, RPS8, HSPBP1, EPRS1, QSOX2, USP39, GFUS, EPDR1, MMAB, SMS, ADSS1, PHGDH, MICU2, YWHAQ, PGM2L1, SNRPA1, PABPN1, AP2A1, COPS2, PRPF4, LACTB2, MTHFS, SELENOI, USP15, ATP2B1, SNX7, FH, MRPL45, ACAA2, UBLCP1, KRT18, PFKP, CALD1, HNRNPUL1, RAB3A, PKN2, SLC7A5, VAPA, SEC22A, CDC5L, HK1, ATXN2L, RNASEH2A, RAD50, SSR1, MYO5A, L2HGDH, JUP, PEX11B, SETD7, HNRNPU, FUCA1, COPB1, WDFY1, MRPL10, SDF4, TPD52L1, ALDH8A1, GID4, SEC62, RPS3, GPALPP1, PRKAB2, GSTP1, ATP6V1A, KYNU, LETM1, SLC1A5, PRPF8, MRPL24, CCT5, FBXW12, MRPL28, USP14, MRPL1, DARS1, FECH, RWDD1, MVP, MTOR, TXNL1, NAF1, XPO1, DDB2, RNMT, DNAJB1, TFG, LMAN2, ABR, ITSN2, CNOT1, SRPK2, USP7, ARHGDIA, TTC19, FASTKD2, HNRNPK, MAP2K6, CDK5, MTA1, LANCL2, IDH3B, DHRS7, DCPS, PPT1, MYO1B, UBA2, STAU1, CAVIN1, PSMD11, PSMD5, TNPO1, B4GALT1, PSMD13, PABPC4, RBKS, ITGA6, PSMA7, ILF3, COPS6, CCNK, IQGAP2, SCRIB, SFXN1, PPA2, RTCB, SPAG7, EHD2, DIAPH1, TARS1, BUB3, OSGEP, NRDC, ETFA, SNX9, TPM1, SUMF2, LMAN1, NUDC, SNX17, NASP, GATD3, ACTN1, FCHO2, SUCLG1, AK3, CD2AP, SCYL2, KRT8, HDDC2, BPHL, ASH2L, ERLIN2, MIPEP, TBCB, PNPO, KIF5B, EHD1, API5, AP2M1, MXRA7, CNP, MTERF3, PRDX4, IRGQ, UBFD1, TCOF1, UCHL3, SEC22B, FTSJ3, ECHDC1, VLDLR, DNAJC7, GMPS, EEA1, NUP205, RACK1, FASN, HSD17B11, RPL18, HEATR6, DRG1, IGF2R, HUWE1, INPP4B, EGFR, YLPM1, HNRNPH1, HKDC1, MYO18A, IMPDH2, NNMT, RRM2B, OLA1, GGH, WASHC3, CAV1, NAA15, TCP1, INPP1, HSD17B10, THUMPD1, PPP2CB, PRCC, TMX2, EXOSC2, ARHGEF11, L1TD1, DENR, INTS7, LMCD1, SNAP23, RPAP3, EIF3K, GSTZ1, DCUN1D5, PYM1, PLPBP, SARNP, ERBIN, NT5DC1, PALS1, ATG3, WDR5, SFPQ, SMARCC1, RPN1, MAVS, AK2, AKAP12, RTN3, AKR1B10, SDHB, SNRPA, DDOST, GNPDA1, SPG21, DAZAP1, STX6, CINP, AP2B1, NAGA, GOT2, TOGARAM1, TMED5, NDUFS1, MLEC, DHRS3, PYGL, DEK, COPS4, NAP1L4, AKTIP, PTGR1, UTRN, ZNF281, EIF4G1, FLII, EIF3D, DHX29, TNNI2, ZW10, ITGA2, PDE4D, TIGAR, GOLPH3L, RRBP1, PSME4, PGK2, GHITM, NADK2, MRPS7, KRT1, ACSL4, SOAT1, PTCD3, TARDBP, COPS7B, ECHS1, CLTB, H1-0, CAPZA1, PDIA4, GPC1, CPOX, CPNE3, KARS1, DNAH3, HCCS, LRRD1, LAMC1, NDUFS3, AHCY, CLIC4, CDK1, FLNA, GRB2, TNS3, CCT6A, PARP9, GRSF1, RPL7, EPHX1, CS, HNRNPAB, LARP4, NQO1, THOP1, MESD, CSTF2, GLOD4, ACO1, PEPD, PSPH, EEF1G, IPO9, NDUFV2, ALDH4A1, HSDL2
Column: mmc2.xlsx-Table2_t_test_result-Unnamed_19

Genes (82): CAT, CD109, BASP1, PSME3, TP53I3, PPME1, EHD1, TIGAR, SCRIB, UBC, HNRNPUL1, EPS8L2, NQO1, CAVIN1, PCNA, JUP, OGA, ATXN10, VPS13C, EPDR1, PLEC, MYO1B, GLRX3, CHMP4B, PSME4, TBC1D2, CAV1, DDB1, SFN, FDXR, ANXA8, OPA1, ISYNA1, ATXN3, EPHA2, MPI, CMBL, MSI2, ITM2B, STOM, VDAC3, PSME2, ARFGAP3, ALDH3A1, VDAC2, NIBAN2, HSDL2, ARHGAP5, ITGB5, SULT1A1, CAPN2, PNP, NSF, TGFBI, GNPDA1, CA12, CTSB, ATP2A2, NADSYN1, INPP1, LAMB1, FHL2, CCDC43, CYP4F11, GSDME, CALD1, ATP5PO, MYOF, STAT3, EPB41L1, APTX, C3, PPP2CB, HSPA2, ATP1B3, DHRS7, PDLIM1, BSG, TRIM28, LIG1, EIF4A2, CALR
Column: mmc3.xlsx-GeneList_Upregulated_in_CisR-Gene_names

Genes (44): MT1H, ANXA10, PLCXD3, PYGB, MACROD1, ERAL1, ALYREF, SMC4, HSPBP1, PLA2G4A, GCLC, PRMT3, YBX1, HNRNPA2B1, TFRC, DNM2, CDK1, THOC2, CLIC4, CDH6, PHGDH, RSU1, HADH, ASPH, ZW10, LRRFIP1, SEC63, DIMT1, MIA3, MSH6, SEC23IP, DDAH2, CLGN, PYCR1, ROBO1, IQGAP2, SCAMP1, CAPN5, RBMX, SLC33A1, NUCKS1, SLC1A4, PIH1D1, LUC7L2
Column: mmc3.xlsx-GeneList_Downregulated_in_CisR-Gene_names

Paper: PMC8453219
